Paper: PMC12269280
Gene lists read by software from the paper's tables and supplementary files (Rummagene). Names were converted to human gene symbols, whatever the organism studied; row order is not kept.

Column: 13287_2025_4525_MOESM2_ESM.xlsx-Sheet2-Unnamed_1
Genes (35): TNFRSF11A, RRM2, IL1RAPL2, PRC1, CATSPER1, TNFSF15, HHAT, TNFRSF21, IL27RA, IL26, GPX3, NAT14, TNFRSF13C, SOD2, CDKN3, PDE11A, TNFRSF25, TIPE1, TERT, CDKN2A, TNFRSF11B, CATSPER2, APOE, TNFRSF19, OAS2, IL12B, APOBEC3B, CDKN2C, SAA4, SOX4, ZNF257, TNFSF10, IL17A, IL1A, TNFRSF17
